Paper: PMC7593403
Source: Rummagene, which extracts columns of genes from supplementary tables. Genes are given as human symbols even where the study used another organism, and not in the table's order.

Column: fcell-08-561907.nxml--Symbol
Caption: false discovery rate (FDR). These sites are primarily “promoter associated” and affect 22 genes (**Table 2**)  Details for markers showing significant (FDR adjusted P-value), substantial differences in mean methylation (Δβ) between case and control groups in the discovery phaseZNF187 (ZSCAN26)DDX5KIAA1586TBC1D1RAD50PCDHG@IL27RADLX5CASS4ELF1RAB37;CD300LFRUFY1CCNL1DSTHSPBAP1RFC3PIK3CGISPD (CRPPA)CNOT6LOGT
Genes (16): DST, HSPBAP1, RAD50, OGT, CCNL1, PIK3CG, RFC3, TBC1D1, KIAA1586, ELF1, DDX5, DLX5, CNOT6L, RUFY1, CASS4, IL27RA
